Source: Rummagene, which extracts columns of genes from supplementary tables. Genes are given as human symbols even where the study used another organism, and not in the table's order.

Genes (15): EIF4G1, FBXO7, GBA1, GIGYF2, HTRA2, LRRK2, MAPT, PARK7, PINK1, PLA2G6, PRKN, SLC6A3, SNCA, TBP, VPS35
Column: 12864_2016_Article_2820.nxml--Gene
Caption: In the leave-one-out cross validation, our approach prioritized the **1**  Result of the leave-one-out cross validation for 15 PD-associated genes from OMIMGBASNCAMAPTPLA2G6TBPHTRA2PARK7LRRK2PARK2PINK1FBXO7GIGYF2SLC6A3EIF4G1VPS35

Paper: PMC5009520
